Paper: PMC7250131
Gene lists read by software from the paper's tables and supplementary files (Rummagene). Names were converted to human gene symbols, whatever the organism studied; row order is not kept.

Column: 1678-9199-jvatitd-26-e20190093.nxml--Primer
Caption: anti-and pro-inflammatory macrophage markers, anti-and pro-inflammatory cytokines, anti-and pro-apoptotic pathway proteins, and trophic factors (**Table 2**)  mRNA primers used for RT-qPCR followed by product codeVEGFABDNFiNOSCD38Arginase-1EGR2TNF-αIL-6TGF-βIL-4IL-13BadBcl-2GAPDH
Genes (9): BCL2 BDNF CD38 EGR2 GAPDH IL13 IL4 IL6 VEGFA
